Paper: PMC8655334
Gene lists read by software from the paper's tables and supplementary files (Rummagene). Names were converted to human gene symbols, whatever the organism studied; row order is not kept.

Column: fonc-11-753598.nxml--Gene_Name
Caption: of the downregulated proteins showed >2 fold-changes with P <0.05 ( Figure 5A and **Table 1**)  DEPs between PPM-treated groups and control groups in HCT 116 cellsCCDC24SENP6CCDC88AFGD1ZNF385DENTPD4TMEM199CHGBKCNN2THEMIS2HLA-DRB1CCDC195SLC38A2APBA1OLFML3COL6A5DUOX1PARPBPLRRC6ARHGAP32CCDC92DBF4RCOR2SLC13A3SPIRE1ZNF408DNAH17ASIC2DNAH5KIF21BNFATC4PPRC1CD244SCDMT1FCOX6CUBA52RAC2PAIP2BSUPT4H1
Genes (40): APBA1, ARHGAP32, ASIC2, CCDC195, CCDC24, CCDC88A, CCDC92, CD244, CHGB, COL6A5, COX6C, DBF4, DNAAF11, DNAH17, DNAH5, DUOX1, ENTPD4, FGD1, HLA-DRB1, KCNN2, KIF21B, MT1F, NFATC4, OLFML3, PAIP2B, PARPBP, PPRC1, RAC2, RCOR2, SCD, SENP6, SLC13A3, SLC38A2, SPIRE1, SUPT4H1, THEMIS2, UBA52, VMA12, ZNF385D, ZNF408
